Paper: PMC9173888
Gene lists read by software from the paper's tables and supplementary files (Rummagene). Names were converted to human gene symbols, whatever the organism studied; row order is not kept.

Column: DM2022-1313359.nxml--Biomarker
Caption: between GNG5 expression and immune cell biomarkers using the TIMER database. As shown in **Table 2**  Correlation analysis between GNG5 expression and immune cell markers in HCCCD19CD20 (KRT20)CD38CD8ACD8BBCL6ICOSCXCR5T-bet (TBX21)STAT1STAT4IL12RB2WSX1 (IL27RA)IFN-γ (IFNG)TNF-a (TNF)CCR3GATA3STAT5ASTAT6IRF4PU.1 (SPI1)TGFBR2IL-17AIL-21RIL-23RSTAT3AHRCCR10CCR8CD25 (IL2RA)FOXP3COX2 (PTGS2)INOS (NOS2)IRF5ARG1CD206 (MRC1)CD115 (CSF1R)PDCD1LG2CD80CD40TLR7CD7KIR3DL1XCL1CD11b (ITGAM)CD15 (FUT4)CD66b (CEACAM8)CD1CCD11c (ITGAX)CD141 (THBD)
Genes (32): AHR ARG1 BCL6 CCR10 CCR3 CCR8 CD19 CD1C CD38 CD40 CD7 CD80 CD8A CD8B CXCR5 FOXP3 GATA3 ICOS IL12RB2 IL17A IRF4 IRF5 KIR3DL1 PDCD1LG2 STAT1 STAT3 STAT4 STAT5A STAT6 TGFBR2 TLR7 XCL1
